Paper: PMC10233040
Source: Rummagene, which extracts columns of genes from supplementary tables. Genes are given as human symbols even where the study used another organism, and not in the table's order.

Column: fonc-13-1196861.pdf-0-Regulatory_partners_of_MYCN
Genes (6): VEGFA LMO1 GAS7 PTK2 LIN28B CASP8
